Gene lists read by software from the paper's tables and supplementary files (Rummagene). Names were converted to human gene symbols, whatever the organism studied; row order is not kept.

Genes (26): PAN3, PAG1, KRAS, IKZF3, CTCF, EZH2, GAB2, SOS1, PTPN11, NRAS, NF1, ARID5B, ERG, ROS1, PRDM9, BMI1, CREBBP, RB1, PIP4K2A, SETD2, CEBPE, IKZF1, ETV6, BAK1, FLT3, DOT1L
Column: 41375_2022_Article_1720.nxml--Candidate_genes
Caption: study–ascertained allelic variants, which function as genetic modifiers, and distinct pathogenic gene defects (Table **1**)  Overview of susceptibility factors as well as predisposing germline and somatically acquired pathogenic genetic lesions that relate to classical and nonclassical forms of HD in childhood ALL (adapted from [10])SomaticNRASSOS1SETD2NSD2 (WHSC1)PRDM9C5orf56BAK1Histone clusterROS1IKZF1EZH2PAG1(TLE1)CDKN2A and CDKN2BaBMI1ARID5BPIP4K2AKMT5B (SUV420H1)GAB2KRASETV6PTPN11FLT3PAN3RB1CEBPECREBBPCTCFNF1IKZF3DOT1LERG

Paper: PMC9712104
